Paper: PMC10694873
Source: Rummagene, which extracts columns of genes from supplementary tables. Genes are given as human symbols even where the study used another organism, and not in the table's order.

Column: 12902_2023_Article_1518.nxml--Cre_BW_ratio
Caption: Table **2**  Incidence rate of incident diabetesTotalD1D2D3D4D5D6D7D8D9D10
Genes (6): ACKR2, CENPX, DIO2, DIO3, MAB21L3, UBA7
